Gene lists read by software from the paper's tables and supplementary files (Rummagene). Names were converted to human gene symbols, whatever the organism studied; row order is not kept.

Genes (322): ABHD17B, ACAA2, ADAMTS12, ADAMTS19, ADAMTS6, AGO1, AK6, ALDH7A1, AMACR, ANKDD1B, ANKRA2, ANXA1, AOPEP, AP3B1, AP3S1, APC, APTX, ARB2A, ARHGEF39, ARK2C, ARRDC3, ARSB, ARSK, ATG10, ATG12, ATOSB, ATP5ME, ATP8B1, B4GALT1, BNC2, BRD10, BRIX1, BTF3, C7, C9orf72, C9orf85, CAAP1, CARNMT1, CAST, CCDC112, CCDC125, CCDC171, CCNH, CD180, CDC14B, CDC42SE2, CDK7, CENPH, CENPK, CEP120, CEP78, CERT1, CETN3, CFC1, CHRNA6, CHST3, CHSY3, CLTA, CNTLN, COMMD10, COX7C, CPLANE1, CPZ, CREB3, CWC27, DAB2, DAPK1, DCAF10, DCP2, DCTN3, DEPDC1B, DHFR, DIMT1, DIRAS2, DMXL1, DNAJB5, DTWD2, ECPAS, EFNA5, ELL2, ELP1, EMB, ENC1, ENTREP1, ERAP1, ERCC8, EYA2, F2RL2, FAM174A, FANCC, FANCG, FBN2, FBXO4, FEM1C, FER, FKTN, FNTA, FOCAD, FREM1, FSD1L, FXN, GADD45G, GALNT11, GALT, GAS1, GDNF, GFM2, GIN1, GKAP1, GNAQ, GNE, GNG10, GPX8, GRAMD2B, GTF2IRD1, HABP4, HACD4, HAUS1, HAUS6, HDHD2, HEXB, HINT2, HMGCR, HSD17B3, HSD17B4, HSDL2, HSPB3, IDNK, IDUA, IFT74, IL11RA, INIP, IPO11, ISL1, ISOC1, ITGA11, KGD4, KIAA0825, KIAA1328, KIF24, LPAR1, LYRM7, LYSMD3, MACIR, MALT1, MAP3K1, MAST4, MBLAC2, MED18, MEF2C, MELK, MFAP5, MOCS2, MPDZ, MRPL17, MRPL50, MRPS27, MRPS30, MSH3, MTAP, MTMR12, MTREX, MTX3, MUSK, NAA35, NADK2, NCBP1, NDUFAF2, NDUFS4, NFIL3, NMRK1, NOL6, NPR2, NR2F1, NREP, NSA2, NUDT12, NUDT2, NUP155, PALM2AKAP2, PAM, PARP8, PAX9, PCDH15, PCGF3, PDE4D, PELO, PGGT1B, PHAX, PIAS2, PIK3C3, PIK3R1, PLAA, PLIN2, PLK2, POFUT3, POLK, POLR1E, PPIC, PPIP5K2, PPWD1, PRDM6, PRKAA1, PRLR, PRR16, PRRG3, PRXL2C, PSIP1, PTCD2, PTCH1, PTGER4, PTPRD, PUM3, QNG1, RAB6A, RAD1, RAD17, RAD23B, RBP4, REEP5, RGP1, RGS7BP, RHOBTB3, RICTOR, RIMOC1, RIN3, RIOK2, RMI1, RNF20, RNF38, RPL17, RPP25L, RPS6, RUSC2, S1PR3, SECISBP2, SEMA6A, SHLD3, SIGMAR1, SKIC3, SKP2, SLC12A2, SLC25A46, SLC27A6, SLC30A5, SLC38A9, SLC44A1, SLC46A2, SLC49A3, SLF1, SMC2, SMC5, SMIM15, SMU1, SNCAIP, SNX2, SNX24, SPEF2, SPINK4, SPTLC1, SREK1, SREK1IP1, SRFBP1, SRP19, SSBP2, STARD4, SUB1, SUSD1, SVEP1, TAF1C, TARS1, TBC1D2, TBCA, TDRD7, TENT2, TESK1, THAP1, TLE1, TLE4, TLN1, TMC1, TMEM161B, TMEM167A, TMEM175, TMEM267, TMEM38B, TMOD1, TOMM5, TOPORS, TPGS2, TPM2, TRAPPC13, TRIM14, TRIM23, TRPM3, TRPM6, TSTD2, TTC33, TUT7, TXN, UBAP1, UBE2R2, UBQLN1, UGCG, UTP15, VCP, WDR36, WDR41, WDR70, XPA, XRCC4, YTHDC2, ZBTB35, ZBTB5, ZCCHC7, ZCCHC9, ZDHHC21, ZFAND5, ZNF367, ZNF462, ZNF608, ZNG1A
Column: mmc1.xlsx-up-external_gene_name

Genes (191): ADAMTS12, ADAMTS19, ADAMTS6, ALDH7A1, ANKDD1B, AOPEP, AP3B1, APC, ARK2C, ARRDC3, ARSB, ATG10, ATG12, ATOSB, BNC2, BRD10, BTF3, C9orf72, C9orf85, CAAP1, CARNMT1, CCDC112, CCDC125, CCDC171, CCNH, CD180, CDK7, CEP120, CEP78, CERT1, CETN3, CHSY3, CNTLN, COX7C, CPLANE1, CREB3, CWC27, DAB2, DCAF10, DCP2, DIMT1, DIRAS2, DMXL1, DNAJB5, ECPAS, ELL2, ELP1, ENC1, ENTREP1, ERAP1, ERCC8, F2RL2, FAM174A, FBN2, FBXO4, FEM1C, FER, FKTN, FNTA, FREM1, FSD1L, FXN, GALNT11, GALT, GAS1, GDNF, GFM2, GIN1, GKAP1, GPX8, GRAMD2B, GTF2IRD1, HACD4, HDHD2, HEXB, HSD17B3, HSDL2, HSPB3, IDNK, IFT74, IPO11, ISOC1, ITGA11, KGD4, KIAA0825, KIF24, LYRM7, MACIR, MALT1, MAP3K1, MAST4, MED18, MEF2C, MFAP5, MOCS2, MRPL17, MRPS27, MSH3, MTMR12, NADK2, NDUFS4, NMRK1, NOL6, NPR2, NR2F1, NUDT12, NUDT2, NUP155, PAM, PARP8, PCGF3, PDE4D, PGGT1B, PIK3C3, PIK3R1, PLAA, PLK2, POLR1E, PPIC, PPIP5K2, PPWD1, PRDM6, PRR16, PRRG3, PRXL2C, PTCD2, PTPRD, QNG1, RAD1, RAD23B, RGS7BP, RHOBTB3, RICTOR, RIMOC1, RIN3, RNF38, RPP25L, RUSC2, S1PR3, SECISBP2, SEMA6A, SHLD3, SKIC3, SLC12A2, SLC27A6, SLC38A9, SLC44A1, SLC46A2, SLC49A3, SLF1, SNCAIP, SPEF2, SPINK4, SPTLC1, SREK1, SREK1IP1, SRFBP1, SRP19, SSBP2, SUSD1, SVEP1, TAF1C, TBC1D2, TENT2, TESK1, THAP1, TLE1, TMEM161B, TMEM267, TMEM38B, TOMM5, TOPORS, TPGS2, TRIM23, TRPM3, TRPM6, TSTD2, TTC33, UBAP1, UBQLN1, UGCG, WDR41, XRCC4, YTHDC2, ZBTB35, ZBTB5, ZCCHC7, ZCCHC9, ZNF367, ZNF462, ZNF608
Column: mmc1.xlsx-up-hgnc_symbol

Genes (70): AADAC, ABHD17C, ACOX3, AIG1, AK3, ARRDC1, AZIN2, BTBD17, CAPN13, CCR7, CDH17, CETN1, COQ9, CPNE1, CYB561, DGAT2, DIS3L2, DMRT1, DNAJA3, ELOVL7, ENTPD6, FAH, FBXO9, FGF9, GEM, GLDC, GLMN, GMIP, GPRC5C, GTSF1, HACL1, HOMER1, INAVA, MAP1B, METTL9, MKRN2OS, MPP2, NGLY1, NIPAL1, NPEPL1, OCLN, OVOL2, RDH10, RIPK4, RLN3, RMDN2, RNMT, RPL17, SCP2, SETD4, SLC1A1, SLC25A43, SLC44A3, SLC66A2, SMARCA1, SMC6, SPG7, SS18, ST6GALNAC2, STAG3, THBS4, TMEM230, TMEM33, TOM1L1, TSPAN1, UBAP2, UBE2E1, ZDHHC6, ZNF706, ZP1
Column: mmc1.xlsx-down-external_gene_name

Genes (36): AADAC, ACOX3, AIG1, AK3, BTBD17, CAPN13, CYB561, DGAT2, DIS3L2, DMRT1, DNAJA3, GLMN, GMIP, GPRC5C, GTSF1, HOMER1, INAVA, MAP1B, MKRN2OS, MPP2, NIPAL1, NPEPL1, OVOL2, RIPK4, RMDN2, RNMT, RPL17, SLC1A1, SLC25A43, SLC44A3, SLC66A2, SMARCA1, TMEM33, TOM1L1, UBE2E1, ZDHHC6
Column: mmc1.xlsx-down-hgnc_symbol

Genes (322): ABHD17B, ACAA2, ACER2, ADAMTS12, ADAMTS19, AGTR2, AGXT2, AK6, ALDH7A1, AMACR, ANAPC13, ANKDD1B, ANKRA2, ANXA1, AOPEP, AP3B1, AP3S1, APC, APTX, ARB2A, ARHGEF39, ARRDC3, ARSB, ARSK, ATG10, ATG12, ATOSB, ATP5ME, ATP8B1, B4GALT1, BIN2, BRIX1, BTF3, C7, C9orf72, C9orf85, CAAP1, CARNMT1, CAST, CBFA2T2, CCDC112, CCDC125, CCDC171, CCNH, CD180, CD3D, CDC14B, CDHR4, CDK7, CENPH, CENPK, CEP120, CEP78, CERT1, CETN3, CHRNA6, CLTA, CNTLN, COL2A1, COMMD10, COX7C, CPLANE1, CPXM1, CWC27, DAPK1, DCAF10, DCP2, DCTN3, DEPDC1B, DHFR, DIMT1, DOK4, DRC1, DTWD2, ECPAS, ELP1, EMB, ENC1, ENTREP1, ERAP1, ERCC8, F2RL2, FAM174A, FANCC, FANCG, FBN2, FBXO4, FEM1C, FER, FKTN, FNTA, FOCAD, FSD1L, FXN, FYB1, GADD45G, GALT, GAS1, GDNF, GFM2, GIN1, GKAP1, GLRX, GNAQ, GNE, GNG10, GP5, GPX8, GRAMD2B, HABP4, HAUS1, HAUS6, HDHD2, HEXB, HINT2, HMGCR, HSD17B3, HSD17B4, HSDL2, IDNK, IDUA, IFT74, IL31RA, IL6ST, INIP, IPO11, IQGAP2, ISCA1, ISL1, ITGA2B, KGD4, KIAA0825, KIAA1328, KIF24, LPAR1, LPL, LYRM7, LYSMD3, MACIR, MALT1, MAP3K1, MAST4, MBLAC2, MED18, MEF2C, MELK, MMP13, MMP2, MOCS2, MPDZ, MPL, MRC2, MRPL17, MRPL50, MRPS27, MRPS30, MSH3, MTAP, MTREX, MTX3, MUSK, MYOC, NAA35, NADK2, NARS1, NCBP1, NDUFAF2, NDUFS4, NFIL3, NME1, NMRK1, NOL6, NPR2, NR0B1, NR2F1, NREP, NSA2, NUDT12, NUDT2, NUP155, P2RX1, PARP8, PAX1, PCGF3, PDE4D, PGGT1B, PHAX, PIAS2, PIK3C3, PIK3R1, PLAA, PLIN2, PLK2, POFUT3, POLK, POLR1E, PPIC, PPIP5K2, PPWD1, PRDM6, PRKAA1, PRLR, PRRC1, PRXL2C, PSIP1, PSTPIP2, PTCD2, PTCH1, PTPRD, PUM3, QNG1, RAC2, RAD1, RAD17, RAD23B, RAI14, RBFOX3, RBP4, RFESD, RGP1, RICTOR, RIMOC1, RIOK2, RMI1, RNF20, RNF38, RPL17, RPP25L, RPS6, RUSC2, S1PR3, SCARF2, SECISBP2, SEMA4D, SEMA6A, SERINC5, SHLD3, SIGMAR1, SKIC3, SKP2, SLC25A46, SLC30A5, SLC38A9, SLC44A1, SLC46A2, SLC49A3, SLF1, SLIT1, SMC2, SMC5, SMIM15, SMU1, SNCAIP, SNED1, SNX2, SNX24, SPEF2, SPINK4, SPTLC1, SREK1, SREK1IP1, SRFBP1, SRP19, SSBP2, STARD4, SUSD1, SVEP1, TAF1C, TARS1, TBC1D2, TBCA, TDRD7, TENT2, TESK1, THAP1, TJP2, TLE1, TLE4, TLN1, TMC1, TMEM161B, TMEM167A, TMEM175, TMEM267, TMEM38B, TMEM8B, TMOD1, TOMM5, TOPORS, TPGS2, TPM2, TRAPPC13, TRIM14, TRIM23, TRPM3, TRPM6, TSTD2, TTC24, TTC33, TUT7, TXN, UBAP1, UBE2R2, UBQLN1, UGCG, UTP15, VCP, WDR36, WDR41, WDR70, XPA, XRCC4, YTHDC2, ZBTB35, ZBTB5, ZCCHC7, ZCCHC9, ZDHHC21, ZFAND5, ZNF462, ZNF608, ZNG1A
Column: mmc2.xlsx-up-external_gene_name

Genes (184): ACER2, ADAMTS12, ADAMTS19, AGTR2, AGXT2, ALDH7A1, ANKDD1B, AOPEP, AP3B1, APC, ARRDC3, ARSB, ATG10, ATG12, ATOSB, BTF3, C9orf72, C9orf85, CAAP1, CARNMT1, CCDC112, CCDC125, CCDC171, CCNH, CD180, CDHR4, CDK7, CEP120, CEP78, CERT1, CETN3, CNTLN, COX7C, CPLANE1, CPXM1, CWC27, DCAF10, DCP2, DIMT1, DOK4, DRC1, ECPAS, ELP1, ENC1, ENTREP1, ERAP1, ERCC8, F2RL2, FAM174A, FBN2, FBXO4, FEM1C, FER, FKTN, FNTA, FSD1L, FXN, GALT, GAS1, GDNF, GFM2, GIN1, GKAP1, GP5, GPX8, GRAMD2B, HDHD2, HEXB, HSD17B3, HSDL2, IDNK, IFT74, IL31RA, IPO11, ITGA2B, KGD4, KIAA0825, KIF24, LYRM7, MACIR, MALT1, MAP3K1, MAST4, MED18, MEF2C, MOCS2, MRC2, MRPL17, MRPS27, MSH3, MYOC, NADK2, NDUFS4, NMRK1, NOL6, NPR2, NR2F1, NUDT12, NUDT2, NUP155, PARP8, PAX1, PCGF3, PDE4D, PGGT1B, PIK3C3, PIK3R1, PLAA, PLK2, POLR1E, PPIC, PPIP5K2, PPWD1, PRDM6, PRXL2C, PSTPIP2, PTCD2, PTPRD, QNG1, RAD1, RAD23B, RAI14, RBFOX3, RFESD, RICTOR, RIMOC1, RNF38, RPP25L, RUSC2, S1PR3, SCARF2, SECISBP2, SEMA6A, SERINC5, SHLD3, SKIC3, SLC38A9, SLC44A1, SLC46A2, SLC49A3, SLF1, SNCAIP, SNED1, SPEF2, SPINK4, SPTLC1, SREK1, SREK1IP1, SRFBP1, SRP19, SSBP2, SUSD1, SVEP1, TAF1C, TBC1D2, TENT2, TESK1, THAP1, TLE1, TMEM161B, TMEM267, TMEM38B, TMEM8B, TOMM5, TOPORS, TPGS2, TRIM23, TRPM3, TRPM6, TSTD2, TTC24, TTC33, UBAP1, UBQLN1, UGCG, WDR41, XRCC4, YTHDC2, ZBTB35, ZBTB5, ZCCHC7, ZCCHC9, ZNF462, ZNF608
Column: mmc2.xlsx-up-hgnc_symbol

Genes (40): AK3, ALCAM, ALDH1A1, AMY2A, ARHGEF28, CDC34, CROT, DMGDH, DPH7, FBXO9, GLDC, GLMN, GRIP1, HBZ, HOMER1, LEO1, LIN7C, MAP1B, MSRB3, NCLN, NENF, NPEPL1, PIGN, PTHLH, RPL17, SALL4, SCFD2, SLC1A1, SLC20A2, SMC6, SPG7, SREBF2, STAG3, THBS4, THOP1, TMCO4, TMEM230, UBAP2, WIF1, ZDHHC6
Column: mmc2.xlsx-down-external_gene_name

Genes (20): AK3, ARHGEF28, CDC34, CROT, DMGDH, DPH7, GLMN, GRIP1, HOMER1, MAP1B, NENF, NPEPL1, PIGN, RPL17, SCFD2, SLC1A1, SREBF2, THOP1, TMCO4, ZDHHC6
Column: mmc2.xlsx-down-hgnc_symbol

Paper: PMC11388263
